Paper: PMC9452737
Source: Rummagene, which extracts columns of genes from supplementary tables. Genes are given as human symbols even where the study used another organism, and not in the table's order.

Column: fimmu-13-922138.nxml--Gene_markers
Caption: against memory T cells, and helper T cells Th1, Th1-like, and Th17 cells ( **Table 5**)  Correlation between SLFN and gene markers of T cells in GEPIACD69CXCR6MYADMCCR7SELLIL7RHAVCR2LAG3CXCL13TBX21STAT4STAT1TNFIFNGCXCR3BHLHE40CD4STAT6STAT5AFOXP3CCR8TGFB1IL2RATNFRSF9CX3CR1FGFBP2FCGR3ADUSP4GZMKGZMA
Genes (30): CCR8, CX3CR1, IL7R, IL2RA, DUSP4, CXCR3, TNFRSF9, TGFB1, GZMK, MYADM, CCR7, STAT4, FCGR3A, CXCL13, CXCR6, STAT5A, FOXP3, SELL, IFNG, CD69, HAVCR2, STAT1, CD4, LAG3, STAT6, GZMA, TBX21, FGFBP2, BHLHE40, TNF
